Source: Rummagene, which extracts columns of genes from supplementary tables. Genes are given as human symbols even where the study used another organism, and not in the table's order.

Genes (15): AMPD3, B4GALNT2, ATF3, ALDOA, AK4, ANGPTL4, ALDOB, ATP7A, ANKZF1, ANXA2, AKAP12, ALDOC, ADM, ADORA2B, B3GALT6
Column: jcav15p1568s1.pdf-0-Unnamed_0

Genes (15): ERO1A, ENO1, EGFR, DDIT4, DPYSL4, EFNA1, DCN, DUSP1, DDIT3, EDN2, ERRFI1, EFNA3, ENO3, DTNA, ENO2
Column: jcav15p1568s1.pdf-0-Unnamed_1

Genes (15): SDC4, SELENBP1, SERPINE1, SLC2A3, SLC2A5, SDC3, SLC37A4, SAP30, SDC2, SIAH2, SLC6A6, SRPX, SLC25A1, SCARB1, SLC2A1
Column: jcav15p1568s1.pdf-0-Unnamed_2

Genes (24): CDKN1C, NOCT, CDKN1A, CHST3, CASP6, BTG1, CAV1, BRS3, CDKN1B, BCL2, CA12, CHST2, CCN2, BGN, CSRP2, CXCR4, COL5A1, BHLHE40, BNIP3L, CP, CITED2, ACKR3, CCNG2, CCN1
Column: jcav15p1568s1.pdf-1-BCAN

Genes (24): HAS1, FOSL2, FBP1, HEXA, GPC1, GPC3, GRHPR, GAPDHS, GCK, GPC4, GYS1, GAPDH, GCNT2, FOXO3, GBE1, EXT1, FOS, GALK1, FAM162A, GAA, GLRX, GPI, HDLBP, F3
Column: jcav15p1568s1.pdf-1-ETS1

Genes (24): KDM3A, MYH9, LALBA, LARGE1, MT1E, KIF5A, LDHA, MT2A, MAP3K1, KLF7, MAFF, NDRG1, NDST1, LOX, MXI1, NAGK, KDELR3, JUN, MIF, LXN, LDHC, KLF6, KLHL24, NCAN
Column: jcav15p1568s1.pdf-1-JMJD6

Genes (24): PPFIA4, RBPJ, PHKG1, PLAUR, CAVIN3, PLIN2, PGM1, S100A4, PRKCA, PKP1, PPP1R15A, PGM2, PPARGC1A, PLAC8, RRAGD, PYGM, PKLR, PGK1, RORA, PRDX5, PPP1R3C, CAVIN1, PNRC1, PIM1
Column: jcav15p1568s1.pdf-1-PGF

Genes (24): VHL, TGFBI, STC1, VLDLR, ZNF292, TPBG, TGFB3, WSB1, XPNPEP1, TES, TIPARP, TPST2, VEGFA, ZFP36, TPI1, UGP2, TPD52, TKTL1, STC2, TGM2, SULT2B1, CCN5, TMEM45A, TNFAIP3
Column: jcav15p1568s1.pdf-1-STBD1

Genes (14): ALDOA, AGRN, AK3, AGL, ABCB6, ADORA2B, AKR1A1, ANG, ALDH7A1, ALDH9A1, ANGPTL4, ALG1, AK4, ALDOB
Column: jcav15p1568s1.pdf-2-Glycolysis-related_genes

Genes (14): FUT8, FBP2, FAM162A, G6PD, FKBP4, GALE, ENO2, EXT1, ENO1, EGLN3, ELF3, ERO1A, EXT2, GAL3ST1
Column: jcav15p1568s1.pdf-2-Unnamed_0

Genes (14): NSDHL, MERTK, MPI, ME2, NOL3, NDUFV3, MIF, NANP, MXI1, MIOX, NASP, NDST3, MET, MED24
Column: jcav15p1568s1.pdf-2-Unnamed_1

Genes (14): TFF3, TGFA, TALDO1, STC2, STC1, TKTL1, TPST1, STMN1, GFUS, TGFBI, SRD5A3, TPI1, TPBG, TXN
Column: jcav15p1568s1.pdf-2-Unnamed_2

Genes (14): SEC13, GNPDA2, NUP205, NUP35, PGP, PGM2L1, PFKFB3, PRKACG, ADPGK, HK3, HK1, PGK2, RANBP2, BPGM
Column: jcav15p1568s1.pdf-2-Unnamed_3

Genes (42): CASP6, BIK, DEPDC1, CXCR4, B3GAT3, CENPA, CHST6, DPYSL4, CHST4, B4GALT4, CITED2, BPNT1, COPB2, CLN6, CACNA1H, DDIT4, CHST12, B4GALT2, CHST1, CAPN5, B3GNT3, CTH, CHPF, B4GALT1, CLDN3, CHPF2, CYB5A, ARPP19, B3GAT1, CLDN9, CHST2, AURKA, DLD, DCN, ARTN, B3GALT6, COG2, B4GALT7, DSC2, CDK1, COL5A1, CD44
Column: jcav15p1568s1.pdf-3-ANKZF1

Genes (42): IRS2, IGFBP3, KDELR3, GMPPB, GFPT1, HAX1, GLCE, GLRX, GPC1, GYS1, GYS2, GOT2, HOMER1, IER3, GPR87, HSPA5, GNPDA1, LHX9, IDH1, GNE, GALK2, LHPP, IL13RA1, HK2, ISG20, GMPPA, KIF20A, HDLBP, GUSB, HMMR, LDHA, GPC3, GPC4, LCT, GAPDHS, IDUA, LDHC, GOT1, HS6ST2, GCLC, KIF2A, HS2ST1
Column: jcav15p1568s1.pdf-3-GALK1

Genes (42): SLC25A10, QSOX1, PYGL, PPFIA4, RPE, SLC25A13, SAP30, SDC3, PKM, PLOD2, SDC1, PYGB, SLC16A3, PGAM2, PKP2, RBCK1, PGM2, PGLS, SLC35A3, PMM2, POLR3K, PRPS1, PFKP, SLC37A4, PDK3, P4HA2, PPIA, PHKA2, PLOD1, P4HA1, RARS1, PAM, PGAM1, RRAGD, SDC2, PC, PPP2CB, PFKFB1, PAXIP1, SDHC, PSMC4, PGK1
Column: jcav15p1568s1.pdf-3-NT5E

Genes (42): PPP2R1A, VLDLR, PPP2R1B, NUP98, NUP93, XYLT2, NUP133, NUP43, PFKFB4, NUP88, GPI, RAE1, AAAS, SEH1L, GCK, NUP37, PFKL, NUP188, ENO3, NUP54, NUP153, ALDOC, PRKACA, NUP107, PPP2CA, NUP50, NUP160, NUP58, GCKR, TPR, NUP210, PPP2R5D, VCAN, ZNF292, NUP214, PFKFB2, GAPDH, VEGFA, NDC1, NUP42, NUP85, NUP155
Column: jcav15p1568s1.pdf-3-UGP2

Genes (40): ALDH3A1, ADH1B, ALDH1B1, ADH1A, ALDH3B1, ACSS2, LDHB, ADH4, SLC2A4, ALDH1A3, PCK2, SLC2A1, PDHA1, ALDH3A2, ADH7, PDHA2, DLAT, SLC2A5, LDHAL6B, ACSS1, POM121C, G6PC1, ADH5, MPC1, PGM1, GALM, NUP62, ADH6, SLC2A3, ADH1C, LDHAL6A, ALDH2, PCK1, SLC2A2, ALDH3B2, PGAM4, G6PC2, PDHB, MPC2, FBP1
Column: jcav15p1568s1.pdf-3-POM121

Genes (36): ANGPTL4, RHOV, TXNRD1, HMGA1, PFN2, FKBP4, CDA, SLC7A5, SACK1A, SLC2A1, BTG2, MFAP4, TPI1, CYP24A1, CYP4B1, AGER, CDH3, FSCN1, PTGR1, CDC20, SCGB1A1, AQP4, NDNF, CCNB1, CLIC6, GAPDH, ASPH, SELENBP1, PLOD2, SUSD2, UBE2C, C7, SFTPC, PFKP, TK1, SFTPA1
Column: jcav15p1568s1.pdf-5-gene

Genes (41): CDKN3, CCNA2, CGNL1, TNNT1, DLGAP5, LRRK2, BIRC5, PBK, KIF4A, FHL1, PMAIP1, PLEKHS1, ADH1B, TNS4, FMO2, PLK1, EGLN3, FOXM1, CACNA2D2, ATP13A4, LOXL2, CDCP1, GCLC, GJB3, CDCA5, RRM2, MTURN, GGTLC1, SMOX, MFSD2A, PLEK2, ZNF750, DLC1, ANLN, CLEC3B, AHNAK2, KIF2C, NFIX, BMAL2, CHRDL1, LYPD3
Column: jcav15p1568s1.pdf-6-TPX2

Genes (33): ORC1, MTFR2, COL7A1, MAMDC2, ALDOA, PRR11, CDCA3, CYS1, FAM184A, CX3CR1, SELP, PGM5, HMMR, RAD51, VIPR1, EFCC1, MAD2L1, SPATA18, MS4A1, ENTREP1, ITGA8, GINS2, TBX4, PKP2, DAPK2, TPPP, EXO1, NCAPG, SCN7A, COL4A3, CFTR, SKA1, CD302
Column: jcav15p1568s1.pdf-7-CDC6

Genes (5): PLEK2, GAPDH, FSCN1, SLC2A1, SACK1A
Column: jcav15p1568s1.pdf-8-Gene

Paper: PMC10869968
